Gene lists read by software from the paper's tables and supplementary files (Rummagene). Names were converted to human gene symbols, whatever the organism studied; row order is not kept.

Genes (31): ARHGDIB, BAD, BUB1, BUB1B, BUB3, CASP2, CASP4, CASP7, CASP8, CCNB2, CCND1, CDC25C, CHEK2, COL6A1, ESPL1, ITGB7, ITGB8, JUN, LAMA3, LAMB1, LAMB3, MCM2, MCM6, MYC, MYL5, ORC3, PAK2, PTTG1, SMC1A, STAG2, TTK
Column: ijmm-41-03-1397.nxml--Gene_name
Caption: in expression were found in cell adhesion-related genes, some of which are listed in **Table III**  Differentially expressed genes associated with the cell cycle, apoptosis and cell adhesion following Ras-related C3 botulinum toxin substrate 1 knockdownCCND1CCNB2CHEK2CDC25CBUB1SMC1APTTG1ESPL1MCM2MCM6ORC3STAG2BUB1BTTKBUB3MYCCASP8ARHGDIBCASP7CASP2CASP4BADJUNLAMA3LAMB1LAMB3PAK2ITGB7ITGB8COL6A1MYL5

Paper: PMC5819921
